Paper: PMC9297641 (part 12 of 92)
Source: Rummagene, which extracts columns of genes from supplementary tables. Genes are given as human symbols even where the study used another organism, and not in the table's order.

Column: 12920_2022_1306_MOESM3_ESM.xlsx-GO_gene_sets_used_in_the_GSEA-Unnamed_47
Caption: Additional file 3. GO and KEGG gene sets used in the GSEA
Genes (2274): MRPL30, HLA-G, TM7SF3, BTG2, PGM3, SIRT5, NTSR1, TBX20, PRKCG, NRP1, ABL1, TMEM39A, IFIH1, NFKB1, FUT6, GTF2A1, SFXN4, LMOD3, SOCS1, PRKCZ, PSRC1, KLF4, COL1A1, TMEM63A, TCP1, SENP5, SLC39A10, AUTS2, CCT3, CSNK1E, PABPC1, TNNT1, MAB21L1, SERPINF1, SNX5, GFM2, SLCO2A1, COL4A3, CYBB, TRIM32, ADRA1B, VPS13A, HS3ST4, VPS13D, SF3B5, PSAP, EPS15L1, SKI, MYOZ1, PEX11B, HBM, TAC3, KRTAP10-11, VDR, NDUFA11, BIN1, TERF2IP, ADORA1, OPA3, ABCG1, ACTRT1, SRCAP, GHRL, MBTPS1, PDE4D, PUM2, AMOT, ERCC2, SLC2A1, FKBP8, MAPK7, IL21, SLC4A1AP, NR2E1, AXIN2, RARG, STK4, DGCR8, CREB3L1, PPP1R15B, MRPS17, COL1A2, TMOD4, RAD51C, LAMP1, UTY, TSPYL1, CHMP4A, WWOX, SNAP25, HIP1R, SIRT1, HMGA2, INSM1, CXCL3, ABT1, MDM2, ASXL1, CRYBB2, TAL1, INSR, OR10J5, DAPK1, ABCC2, RBPJ, ITK, HLA-A, GPKOW, PDSS1, CARD11, SP110, KIF3B, POLR2J3, HSP90B1, AHSG, MDFI, MRPL51, RPL28, PDK3, BCR, SS18L1, UMOD, ACTG1, PHKG2, ST3GAL5, SIRT4, FOXP1, SATB2, PLCL1, SEMA6A, CEP57, MAFB, RHOC, TMED2, L2HGDH, CFI, SMG6, LHFPL3, SLPI, SMAD4, CYP1A2, PIK3R1, RUSC2, NBN, POMT2, PKD2, NEK8, SNAP29, LETM1, RPL10A, WNT2, NTRK2, IL5, EXT1, GSTP1, GNGT1, TSEN34, EIF4A2, TRAPPC6A, SLC44A4, FGA, SYNJ1, ZDHHC7, TNFRSF1A, SCN1B, FBL, HTR2C, AHI1, ANKH, OAT, SRC, HPRT1, MAPRE1, STAR, PGAM1, KIF11, SLC38A2, FHL1, DVL1, DNAJA3, PRKAG3, NEDD9, ABCA5, GSPT1, POLG, TP53, RREB1, STXBP2, LRSAM1, NME4, TTR, FBP1, VIL1, OPRD1, GABRD, DCHS1, DUSP1, CLDN11, CTBP1, MYADM, CCNT1, JAK1, FPR1, MIF4GD, KCNIP2, PLK4, P2RY12, UBQLN2, TRPV4, EIF2S1, IFT172, PCSK9, THOC1, EIF2B2, WNT6, PLS1, GDF9, TPM1, GLG1, EIF4G3, LIN7C, CHMP2A, CHORDC1, DDX6, F8A1, SEC23A, ATRNL1, RBBP7, TCF4, TRIM21, HDAC2, MCCC1, OBSL1, DMBT1, DUSP2, IKBKB, ATP6AP2, UGT2B28, BRSK2, POMGNT1, TMEM64, SASS6, NUMA1, TTN, BDKRB2, NFKBIL1, RGS2, OR9I1, FCER1G, ALOX12, ACBD5, NDUFS4, CHD2, GRN, LYZ, COPS4, POLR1A, PAQR5, SOX8, XRN1, TP53BP1, NR1H4, PSMD5, COX7B, ADAMTSL5, SNX12, HCRT, CALR, KRT9, SLC7A1, THBS1, IL6R, CFAP418, PARK7, WDR4, STXBP3, ACSL4, BLOC1S3, NME1, KIF5A, COL10A1, STAT3, PPP1R1B, FZD3, CORO1B, MALT1, TLR7, OPN3, BBC3, BAP1, XPA, CYP4V2, IRAK2, COL4A1, GNPTG, FXN, HSPA1B, SMARCD3, SERPINH1, CEACAM1, PLSCR2, DRC2, MMP25, CHMP2B, ARHGEF6, NDUFB10, EIF2AK4, NANOS3, TFRC, RPL31, MRPS22, NCK1, ORM2, FOXE3, GPR35, NUP205, PER2, KPNA5, ALG14, MSH2, ABCA2, KCND3, MYH7, KRT16, ASAH1, SYT11, GLI3, IPPK, SLC8A1, HPS6, CCR7, LTBP1, BCL11B, TRPS1, TACR3, PTAFR, ROCK2, GPR55, PRNP, SERPIND1, ERLIN2, TIAM1, SEMA3E, HSPD1, PSMC1, NDUFB3, SOHLH2, SPO11, NUP43, PHIP, GNL3L, TFG, PDCD5, PSMA8, PML, NTRK3, MYL2, ZMYND8, CD40, LAG3, AP2M1, SIRT2, NEK1, CNTN4, HCFC1, LIMK1, ANAPC4, CLIC4, SCAMP5, IL6, SURF1, ALDOC, SH3BP1, MBTPS2, CFHR1, CLCNKB, TBL2, PEPD, MPEG1, TIMP1, HMOX1, RAPGEF1, CLTB, ATP1B3, GNA15, SQLE, MIF, DHDDS, RASSF2, RDH11, BAG3, CAMK2B, MAPK1, GNE, TMEM67, OR8J1, AMIGO1, ALG13, PSMC2, KCNJ14, PSMD12, CASP2, OTX2, DNAL1, EPHA1, AKT2, GUSB, MED12, MTCH1, ISCA2, CDKN1B, ALPP, VDAC1, SCN10A, SEC61A1, TXNRD2, ZNRF2, COL6A1, HAX1, GNPAT, SERPINE2, CDH20, ITPR3, ENPP2, CXXC4, MAN2B1, OSM, LMAN1L, L3MBTL3, CAPZB, AEBP1, SEMA4C, SYNJ2BP, IL10, PTRH2, ZDHHC24, G6PD, P2RY6, USP3, NLRP1, PIK3R5, CLDN17, BCKDHA, CNR2, AKR1B1, ATP7A, JAK2, ATP6V0A2, MTRF1L, GK2, PGM1, EXOC7, SIRT7, YWHAG, LTA4H, ITGA1, LAMB2, CLEC7A, DMAP1, BUB3, TRRAP, ROM1, TNF, LYN, FKBP14, UNG, GSC, HPS4, FAM89B, SMARCD1, APLP2, GLUL, KCNE3, SECTM1, BARD1, OR4D5, ALDH18A1, COL2A1, TLR3, RORC, DPEP1, TRAM2, MTHFD1, RAB27A, RAB3B, LIMS2, RDH10, EEF1A1, TYRO3, RAE1, TRIP11, DOCK8, GSK3A, FAIM, GPX4, CLASP2, PIK3CA, SP1, NOG, TAPBP, DYNC1I2, AGXT, ACE2, CYP2C18, IL18BP, PPP1R9B, SLC6A4, NEFL, CACNA1E, MEFV, DDX3X, GP1BB, SHMT1, CLIP1, PARP9, WDR37, SPARC, SMAD7, NKAP, CHMP6, ENPP7, CFC1, LRTM2, KLF7, PPARA, BMP5, ARID1A, FKRP, SGCB, GALK1, COX10, PTN, COX5A, PHKA2, DHX9, ENG, MAP2, B4GALT1, NSDHL, OVOL2, PPP1R14D, MTAP, ATP13A2, HLA-DQB1, TGFBRAP1, PAQR3, SYNE2, IQCB1, LGALS9, PRTN3, HAVCR2, HOXC13, ABCA1, DCN, WAS, ARNT, CUL1, ANGPT1, KLRC2, CCM2, DNM2, BRCA2, STAM, EDAR, DIP2A, INPP5E, ALOX15B, PTPRE, BRF1, DNMT3B, AP2A1, MAP2K2, COX6B1, ACOX2, HK1, SOS1, CNOT4, HDAC4, GALC, BSG, ACAD8, PIM1, PLK3, TUBGCP2, SMS, TAF12, ALB, RPS27, MSX2, IKBKE, SMARCD2, BRCA1, SDHD, CD55, ADRA1A, NLRP3, GPX1, HLCS, WBP11, WNT16, MEN1, LRBA, HADHB, NSUN3, DVL3, ZFAND1, NEK7, DNAJC7, ABHD3, PPCS, PI4K2B, RTTN, TAT, RNF31, RIN2, ACACB, PLA2G10, TBXAS1, SULT1A4, FBLN5, SPATA7, EIF2AK2, USP46, DHX37, MAP2K7, KCNJ2, SLC26A6, ATR, SON, SLC25A5, RAB3GAP1, NEFH, MSN, ATXN3, ADAM19, BLOC1S1, DYNLL1, MMP3, AKAP8L, DAZ3, ACAD9, MYO18A, NDUFS8, RPUSD3, CNGB1, B3GAT3, GPR161, DYRK2, MT1H, UGP2, DNAH8, CFLAR, GATA3, TNFRSF1B, GNAQ, DHODH, WDFY3, TAF6, ADRB2, INPP5D, WNT7A, ASH1L, COQ3, TRPC4, HOMER3, ROCK1, CEP55, BNIP3L, KY, SETBP1, SRGN, ERCC6, NEDD4L, PPARD, P2RX4, RAB3D, RERE, PRKCD, PSMB1, APTX, RTN4RL2, COX4I2, MKRN3, TSPY2, HSP90AB1, DCUN1D3, TFDP1, FOS, NDUFV3, EZH1, FKBP1B, PKHD1, MMP19, PTEN, STX1A, VSIG4, NUP98, TBC1D2, TTC12, TRIAP1, KCND1, ARL2BP, TAF1L, HCN1, ELK3, COLEC11, HELB, RETN, BAG5, FYN, FLNA, DYRK1A, CPT2, FBXW7, CST3, TLR2, SLC45A3, F12, CD8A, NTF3, MOCS2, AGRN, ELL, ODAD4, B2M, TNFSF18, EGR2, RHOA, CLIC1, NME2, ADCY9, GATAD2B, PDE1B, TRIM37, POLR2D, IGLL1, NGLY1, GBP4, SH3BP2, SLC30A9, VAPA, GTF2E1, TSC1, COL13A1, TRIM39, RIPK4, LCAT, CD9, GPR101, EGF, SMPD3, CLTA, ZBTB16, PELP1, NPPC, SLC16A14, PPM1K, HCLS1, PPP1R12A, FLRT2, OPTN, GLB1, ARHGAP17, RPS10, PUS7, KCNJ5, DDX42, AGTR2, PLN, ICAM1, CDC42EP1, TGIF1, RPL37A, PPP1CA, SLC34A3, ANKFY1, BCL2L1, CBX2, PPP2R1A, RTEL1, DUSP5, AZU1, TFAP2A, IRAK1, OGT, UGCG, CUL7, ADD2, POLG2, PRRT1, ATP2A2, LACRT, KCNAB3, NCSTN, TEX261, HSPB1, SLC35A2, CSNK1A1, PGM2, SIRT3, NCF2, MEF2C, PRKAR1A, SFRP1, KCNJ10, HIF1A, WDR19, ADIPOR1, PRMT1, DRC4, PEX16, TUBA1A, WDR81, STK11, CLSTN2, ITGA3, GAD1, RBM15, ATF4, MAD2L1, RAB23, STK36, ITGAV, HBB, ITPKB, CCL3, COL18A1, GNAO1, MRPL11, OPCML, SLCO4C1, CPEB2, CDT1, EMD, CYP2S1, FANCC, IDH3B, ODC1, TAF7, YWHAE, NFYC, SIX4, MEF2A, DYNLL2, ADRA2B, NPHP1, GTF2E2, IDH2, DYNC1H1, SNW1, TMEM102, VILL, FANCB, PPP1R8, HTR3C, EXT2, AGA, HIPK2, PRPF8, CENPF, FH, CYP1B1, POLR2J, SLC23A1, HCCS, TCTA, CSNK1G3, RPP25, TICAM2, PAFAH1B1, LTF, UBE2N, CTF1, ABCA3, GATA2, DAG1, NOTCH2, LAPTM5, BBS4, COMMD1, NPPA, MMP2, FUS, AIF1, DNAI1, RUNX3, TTK, ADRA2C, GSTZ1, EDN1, KRAS, ARSA, HSD17B6, NVL, NQO1, ZIC2, PTPN20, CHI3L1, CAV1, PFKFB4, PKP4, KIF7, ITPA, CRTAM, NPY2R, TRIP4, PDE3A, JAK3, CSTB, GAL3ST4, DKC1, ZFYVE19, CNOT7, MAPK8IP2, NOS1, ZMIZ2, DEGS1, SLC37A4, TRPC1, LMCD1, RAB8B, NIPA1, CD38, FOXF1, GTF2IRD1, LCE1B, NXN, GABRB3, RNF125, DOCK7, NUDT6, RNASEH1, USH2A, STAG3, NSUN2, ITGA2, IGBP1, RIF1, ATP6AP1, RUVBL2, STXBP5, GNAZ, HEBP2, SLC7A6, SDHC, HOXD11, PKD1, TSC2, CTCF, CHD7, GAD2, TPX2, IFT74, ANKRD13B, HINT1, SEL1L, MORC3, VPREB3, MAPK13, FASTKD2, PSMC6, SPAST, PLXNA3, KPTN, GOLPH3, WDR5B, ST3GAL3, WDR33, CREB1, IPO4, ATP2B4, APAF1, MSTO1, MYO1G, ECE1, LGALS1, SMARCA4, GRIN1, LMOD1, NFIB, MRPS10, FIBP, ZMYND10, IL12A, RPL21, SNCA, LXN, ADAM17, COL7A1, NANOS1, AP2A2, PISD, CCL5, MRPL10, TTC8, FKBP1A, NANP, ZYX, MAP3K1, GPC3, HMGCR, ETV3, KPNB1, CLTC, HLA-DRB3, CCBE1, BAZ1B, ZMPSTE24, CP, TRAPPC4, MYL4, GPSM2, TMEM98, GAL3ST3, ATP6V1A, EPHB4, CNBP, EME2, TMEM14C, CASP3, TUBGCP5, CDK10, CACNA1H, GOT2, FCGR2C, ACY1, WDR36, TNFRSF13B, FAAH, PGLYRP1, UNC5CL, CHN1, ARSB, ATP1B1, XRN2, CHEK2, LIPA, SOD1, ADAR, PSMA6, PLEKHA1, PIK3R3, TSLP, CDC42, MAP2K1, ANXA11, BTBD3, MAPKAPK2, SPINT1, PIK3CG, IFNGR1, NUDT9, PHF8, BICD2, SART3, LZTS2, MAPT, RPL10, P2RY1, IFT140, DRG1, EGFL7, PARN, CA2, SNRPA1, TP53BP2, CSNK1D, CCR4, NUBP1, PPP2R5A, PCBD1, PRKCQ, LRP1, VPS13B, DHFR, SRI, ZDHHC6, CACNG8, AAK1, MYCN, LTC4S, RPL7, SDHA, GSTA3, CRIPT, PIN1, ZFPM1, BCCIP, SLC11A1, NDN, VAMP3, BMP2K, HSPA6, PAIP2, PMPCA, EXOSC5, CNIH3, SMPD1, B3GALNT1, CREBBP, CPXM2, ARFGAP1, OCIAD1, USP49, CRLF1, DCTN1, CFH, NUP37, TAP1, GRIN2B, GADD45A, FRMD4A, GHSR, PARP1, COG2, CD244, PMFBP1, CTNNA2, MEIS2, UCP2, BRS3, SLC40A1, PITPNM1, AKT1, CNKSR3, EIF4G1, PAWR, RNF135, ERCC8, RBM15B, ADA, CLCN7, MYOC, FEN1, PHC1, RPA3, PTPRK, CHMP5, CBFB, SREBF1, SLC2A8, METRNL, BBS12, IL1B, ABCD4, DGKG, HSD17B4, MYH3, LRIG2, RALB, GSTM3, LIPE, ALPL, BMP1, NUDT1, CCR1, IL18, MYO1E, DSC2, FAP, UBE2B, HP, DAB2, DAPK2, RFWD3, CHML, BCL2, NPHP4, DNASE1, SPTBN4, POLR3H, RPS24, RAN, IFT80, TNKS, RBM10, FHIT, P2RX3, KCNJ8, AGER, GBA1, KCNA3, PPP1R11, CLTCL1, IL11RA, ZNF335, DGUOK, NOTCH4, DHCR7, WIPI1, STK39, PSTPIP1, DYNC2H1, ASGR2, RPL13A, NDUFA13, CSF1R, NSFL1C, DISC1, UNC119, SLC9A1, LAMA1, HELLS, DUSP18, PLCG2, FASLG, MYO1D, PPOX, SHOX2, RYR2, WBP4, SNRPD1, TLR4, TRIM25, WRN, IKBKG, CALM2, NT5C2, MAPK14, KRT6C, PLRG1, DSTN, HEY1, B3GALT6, CSTF1, PDHA1, FRG1, NOAZFP, HYOU1, RAC3, EPHA4, MRPL47, MTPN, CYP11B2, DNAJB2, CNKSR2, EIF4EBP1, ATP1A4, FAM107A, MYH10, MOXD1, PRSS12, CASQ1, CTSK, GNAI1, TGFBR2, RAD50, UBE2C, TBX21, STAG2, RHOG, HOXD13, HLA-C, BGN, MRPS18A, CYB5R1, RAB1B, MTNR1B, FTL, CYP26A1, GATM, LRRK2, HSPA5, JRK, KLRD1, TAGAP, GNB1, AVPR1A, NIPBL, CYP27A1, C19orf12, FANCM, CD80, PDGFRB, SCN4B, BCL2L2, ANXA4, NPM1, WT1, ERCC3, HOXB3, ROPN1B, DEFA3, KLK1, CRHBP, WNT11, CCNB2, HSPA8, ONECUT1, DZIP1L, GLUD2, EREG, OPN5, DEDD2, RAB11A, IDE, AHDC1, KCNQ2, SESN3, TBL1XR1, CDKL5, GATA4, RAPSN, CACYBP, CALD1, LMNA, GTF2H2, TBK1, EPHB2, LARP7, IRS1, SRP54, ZNF536, DDIT4, DCC, STXBP1, EFNA1, AHR, KCNK4, KLRK1, FAS, PIGA, CACNG4, IRF4, GSR, CTSW, IGFBP2, INS, RAP2B, SHH, VGLL4, TRPV2, NDUFS7, PNKP, MSH3, ZDHHC21, YY1AP1, COL11A1, GDNF, FABP5, EID2B, IL4, ITGA4, MYC, ACSL3, MGST1, SMARCAL1, ACIN1, ATP2A3, CBS, LRP6, SEC24D, PRKD2, ELK1, CCL3L1, GREM1, ACACA, FRMPD4, NADK, PHOX2B, KCNA1, POF1B, GALNS, GLI1, RND2, CCL3L3, LTK, P2RX5, SERPINA7, TRIP13, PREPL, TBX6, F2RL1, PLCB1, SMAD3, SUPT5H, CCDC3, IFNW1, CALM1, PVALB, PRICKLE1, SEMA7A, SLC26A2, GPR137B, DNM3, SMOC1, ZFYVE27, CRABP2, SMC3, DSP, ABHD5, CROT, MAN1B1, ATM, PIK3CD, SFTPB, RC3H1, ALG9, DLG4, HLA-B, CYP4A11, PTPN22, SMARCB1, CNGA4, ERAL1, APOA1, POLR2G, TRAF6, ARG1, ADK, POFUT1, SYK, EDN2, DEFA1, RLF, SFXN3, NDUFB8, ITGA6, MMACHC, AMN, KISS1R, CYP51A1, TARDBP, ZBTB20, TSEN2, FTH1, TPR, COMMD7, BBS9, IRS2, CFTR, DEAF1, GAPDH, SERPING1, ECM1, PLEKHB2, FADD, RAB14, DPP4, FOLR1, ADSL, EFNB1, RNF8, JAG1, DYNC2LI1, RHOQ, DRD3, LMTK2, C12orf57, EPN2, GPR20, EIF5, EPHA3, SNX4, MX2, GNB5, CHEK1, SAR1B, KEL, GATA1, ARX, KCNK3, ELOVL6, PTPRM, HOXB7, RNF13, B3GALNT2, OFD1, FGF1, ATP6V1B1, RPL41, PLEKHH2, XRCC2, FANCF, MYBL2, PCNA, TNPO1, PLCG1, IL1RN, HEG1, AIPL1, KRT17, SEMA5B, RDX, CSK, PINK1, BACE1, PSAT1, SCN5A, SRY, SNX3, ANXA8L1, FLNB, ITGB3, MYL6, ESR1, OR51E2, ATP1A3, PKN2, SPTLC2, PTPRC, FLCN, MAP2K4, MMP14, NAT8, GPR26, ENDOG, ST14, NEK10, RANBP17, TAP2, UCHL1, KIF3C, AP4B1, SLC6A6, MRPS7, WNT10B, WNK1, HNF4A, SMCHD1, TICAM1, NOS3, AHCY, CYP26B1, KISS1, WDR35, ZNF217, HSF1, NUP155, TNPO2, POLH, BRD7, NMNAT1, FBXO5, PHLDB2, DCTN3, FRAS1, CHMP1B, FETUB, TAF1, MMRN2, CDKN2A, DES, ADCY4, ACP5, HLA-DRB1, UBE3B, FZD7, PERP, KCNH4, WASL, PSMC5, RFC2, DBNL, ATF6, XRCC6, SLC24A2, MKKS, PF4V1, TYMS, DLAT, LMX1B, ADIPOQ, SNTG2, SYT9, FKBP10, EPB41L5, ASPSCR1, NUF2, PPP1CC, RUFY3, SLC16A2, SLC7A7, SAMD4A, ZNF513, CASP10, CLASP1, DNAJC6, WDR1, GABRA2, GNG2, ITGA2B, RSPO2, CX3CR1, VPS4B, ACVR1, NFIA, PSMD2, ST6GALNAC6, DHDH, CETP, RRS1, HLA-F, IGF2R, QTRT1, GTF2H1, RNF34, BCOR, LEPR, CRADD, TINF2, MYOD1, IFT81, NOL3, RNMT, YWHAH, PIGV, PSMD8, MDK, PALLD, PLEKHO1, DVL2, OAZ1, TRIM5, VAV1, FANCA, MDH2, FGF2, POLR2L, GBX2, MICAL2, HPS1, TRIO, TULP3, SCNN1G, CAMK4, RARA, PDAP1, ZNF148, RPL26, CD163, DLG3, SNRPF, HLA-DQA2, JAG2, PTK2B, AIRE, PIGC, NOM1, TRIM46, GTF2I, PDGFRA, BRAF, EIF4G2, GSTO1, CD46, HPX, BNIP3, FBXL4, LHX1, MKS1, SRPK1, FLT3, PTGER2, EP300, SLC4A1, LYPD3, SUMO4, CYP19A1, MASP1, BIRC3, PREX1, AURKA, TIA1, RPS7, LCMT1, RAB27B, SHMT2, POMC, AURKB, NXF3, STAT5A, EYA4, IDUA, HSP90AA1, PFDN5, ST3GAL1, TBC1D17, ANTXR2, ANK3, XRCC3, KYNU, GUCY2F, SAMHD1, TRIM68, JMY, SCN9A, PIM2, GMPPB, TFEB, KCNH2, DTX1, SYP, GPX2, MCM6, EPHB3, NUBPL, CSF3R, BMPR2, SMO, RPS26, PCDH19, UBL4A, CDH23, CKS1B, MUC1, POU2AF1, APOC2, SKIC2, IL2RA, PPP2R5D, DNAJB1, GTPBP4, PSMC3, AGL, DUSP21, NEUROD6, TSPO, TMED6, FECH, NSD1, PLOD3, EXOSC3, NGFR, ERBB3, PCDHGA9, CLIC3, ZFYVE16, ANKRD28, PEX5, RAD54B, BMP2, POMT1, MCM3, MUC20, SLC45A1, ITGB1, XK, MLYCD, AVP, SUMO3, DPH1, PLA2G3, ARMC2, AIFM1, GAS6, MITF, TNFRSF14, CNOT2, NF1, PRG4, TESK1, VAC14, MSRB2, CBX7, LEMD2, BBS2, HSPA1A, BLK, NUP107, GSN, PTPN11, ABL2, CAMTA1, POLB, XPR1, ZNF219, MRPL22, SCYL1, UPF3B, YARS2, FAT4, MCOLN2, TCF20, AMIGO3, GABPA, IQGAP3, GRHPR, SCARB2, FOXC1, YY1, SCFD1, KIR2DL4, GPS2, LIF, RFC1, FGD4, ADIPOR2, NMT2, LIPC, XYLT2, DLST, ANGPTL4, UBR1, DEFB108B, PRKAG1, SMARCAD1, EXOC4, SPEN, BANF1, AK3, PEX6, ACSL5, ACTL6B, ARF6, MRPL49, EPS15, MTHFR, KCNN4, SACS, NLGN3, HEXB, TK2, OSBPL3, DCLRE1C, NCR1, IFNG, DDX50, DMXL2, KRT10, MYO1B, MECP2, SMG5, TRPV3, CTLA4, CCDC40, PHEX, SLC1A4, IL23A, CDKL3, SIGLEC5, CSPG4, TCOF1, CUBN, GNAT1, ZDHHC2, MYO5A, TBC1D24, STARD7, BCL6, PIAS4, PRKDC, FOXK1, BLM, ZBTB7B, DLL1, SLC1A2, PCCA, TFR2, INPP5F, CLDN3, APC, ISL1, WDR48, KDELR2, FAM111A, LIG4, ARHGDIA, TSGA10, ALG3, HSPBP1, OR6C3, CYLD, FOXH1, KIF1C, CAD, PNKD, SSH1, ALAD, CUL3, ALDH5A1, GAN, STX16, SCAP, RIPK1, FREM2, LIME1, PSMA1, HDAC1, FZD2, DNAJA1, STAT5B, GBF1, REEP6, NFKB2, CCL19, KCNRG, SLC19A1, OSGIN1, RPS6KA5, JPH2, CNR1, ARL1, TERT, LIAS, PDE6H, UBR2, SNRPE, MC1R, ADNP, RASGRP3, CCDC22, BMAL1, CTNNB1, FCGR2A, CRH, FOXP3, CD274, LAS1L, FXYD3, POR, ACO1, SMARCE1, PARD6A, TGFB3, UCP3, PEX19, ANXA2, RELA, COG4, CLDN5, PSMD10, SH3KBP1, NCF1, MLH3, MLH1, SLC10A2, XRCC5, ERCC5, BUB1B, RAD51, CSF2RB, HPCAL4, SUPT7L, TRAK1, POLR3A, TPI1, PTCH2, MYH9, POLR2A, NUCB1, NR0B1, SERPINE1, SLC26A11, MBD2, PTK7, HECTD2, AQP6, PRKACB, HMMR, LZTFL1, NHERF1, HERPUD1, TIPE3, WDR41, CNOT6L, CCND3, CEP164, VWF, GCLC, PLA2G2D, MLLT6, SF3B4, PTGS1, TLR9, CAMP, GBP1, NECAP2, GABRA6, FBN2, PMAIP1, IRGM, HTRA2, SEMG1, POLR2H, IFT20, AFG3L2, SVIL, FLT4, WNT7B, ACTL6A, IBTK, FZD9, CTBP2, TRIB3, GNAI3, PIWIL4, HSD17B12, GLDN, STS, PHPT1, SYMPK, RYR1, C3, CHAT, ELOVL2, FBN1, NCOA1, KDR, MYH11, USP18, TWSG1, GPAM, SMAD5, NRAS, ZFAND2B, SOS2, MST1, ERBB2, ERCC4, PSME4, MMP9, JUP, EEF1A2, MYLK, TUBB3, SDHB, ITGA7, AGPAT2, SPAG9, WNT10A, TOP2B, ITGAM, CXCL6, FCRL3, NDUFA1, RCC2, UMPS, WDR73, GGA2, CNN2, IGF1, KIF1B, ABCD2, CACNA1A, RNF168, PLSCR4, FOXC2, ZNF653, VAV2, VEGFA, TBCE, C11orf65, EZH2, HLA-DPB1, NRL, TRIB2, CCNY, MAD2L2, CD209, DCX, ALOX15, CHRNA4, SOCS3, RELN, CRY2, IMPDH1, KIFAP3, KRIT1, RP1L1, ZP3, CDH15, CDH2, PKD1L3, FUCA1, PI16, DST, RPH3A, WNT1, DACT1, ACTN2, GNAS, SNX14, SLFN13, ACADVL, PNPO, PFN2, FGFR4, NDUFS5, TNNT3, CILP, PSMA4, HIRA, CXXC1, PDE4B, OTUD6B, FES, SLC25A13, PRDX1, PDGFB, UTP15, OGDH, TMEM109, PINX1, SOX10, RIMS2, FBXL20, ITGB2, TFPT, NPC1, TCF12, CDC23, CR1, COL9A3, NASP, MVK, FGF13, PNPLA8, KCNK1, OPA1, KCNE1, SH3PXD2B, ECHS1, TBX15, SPATA13, ALAS2, COL12A1, RB1, RPL11, GSTM1, DPH3, LEP, IGFALS, CLN8, DPEP3, FZD5, SF3A3, TGFB1I1, U2AF2, TMEM107, ADORA2A, DOCK1, HRAS, GLUD1, HSPE1, PARP6, TMTC3, CD2AP, HOXA9, GM2A, CRKL, ZC3H12A, GSK3B, RNF183, CHAC1, TMEM65, GDF5, HLA-E, PDCD4, KLHL15, RGS3, MRPL12, ARHGEF12, ABHD10, SLC35D1, LMBR1, CD99, ADD1, ABCD3, RNF5, TREM2, PSMB8, SULT1A3, RAB12, KIAA0753, SLC12A2, CAMLG, TCF7L2, PHB1, HBE1, NDUFB11, VPS37A, GAS1, CXCR3, CAV3, CD74, NUDT18, CD59, RGN, TRAPPC5, MAP1B, GRM8, RARB, NKX2-3, EFNB2, AMACR, CAST, ETNK2, IL12RB1, ACTB, AASDHPPT, PPM1B, STAP2, PSEN1, PPP3CB, MYF5, HOXA2, TYROBP, RGS1, AXL, PSMD9, RPS19, HGF, LAMB3, NDUFV2, DPAGT1, IGF1R, SCRIB, LTBP4, PTCD2, ARHGDIB, NDEL1, SEC24C, SPTAN1, CEP290, CD320, PSMB9, SET, SLC25A22, FER, NODAL, ATP8B1, MYO9A, ENO1, CD58, RET, EIF4E, PLD2, E2F2, PPP3R1, GCG, MYF6, LETMD1, CAMK2D, DLC1, NPHP3, SOX18, DNAI2, CLCF1, NOTCH1, CD79B, RPL35A, SLC30A10, USP37, ATP6V1B2, DNAJC19, ACHE, NF2, SRF, HS6ST1, ABCC6, SIRT6, NDUFS2, TREX1, DUSP8, IQSEC2, MSH6, RPL27, TGM2, GRIN2A, NAGS, PTDSS1, PLA2G2A, ARFIP1, PEX13, BMP6, GTF2H3, FZR1, APP, CCT5, ABLIM3, MCM2, FGFR3, CDC6
